Source: Rummagene, which extracts columns of genes from supplementary tables. Genes are given as human symbols even where the study used another organism, and not in the table's order.

Genes (11): DAPK1, DAPK2, DDR2, FGFR1, HMOX1, IRAK3, PKM, PTK2, TAOK3, TP53, TTK
Column: pone.0066909.s007.docx-0-ECFC_MSPC
Caption: (accession number GSE45896). For a complementary list of the expressed signaling molecules see the **Table S1**  Complementary list of signaling molecules expressed in antibody microarrays. (DOCX)  Click here for additional data file

Paper: PMC3691264
